Gene lists read by software from the paper's tables and supplementary files (Rummagene). Names were converted to human gene symbols, whatever the organism studied; row order is not kept.

Genes (6): ABCA1 APOB CETP LCAT LDLR PCSK9
Column: v1.xml-Table_1-Causal_gene

Genes (23): ABO ANGPTL4 APOB APOE CETP GALNT2 HMGCR HNF1A HNF4A IRS1 KLF14 LCAT LDLR LIPC LPA LPL MAFB NPC1L1 PCSK9 PLTP SORT1 TRIB1 TTC39B
Column: v1.xml-Table_2-Gene

Paper: PMC3155851
